Gene lists read by software from the paper's tables and supplementary files (Rummagene). Names were converted to human gene symbols, whatever the organism studied; row order is not kept.

Genes (957): ABCA7, ABHD3, ABTB3, ACAD11, ACADVL, ACAP1, ACAP3, ACD, ACO2, ACP2, ACSM3, ADAD1, ADAM21, ADAMTSL1, ADAMTSL5, ADCY6, AFF4, AFG2B, AFG3L2, AGBL4, AGTPBP1, AIM2, AKNAD1, AMBN, AMD1, ANAPC10, ANGPTL4, ANK2, ANKHD1, ANKRD34A, ANKRD35, APC2, APELA, APLF, AQP10, AQP3, ARAP3, ARF3, ARFGEF1, ARHGAP15, ARHGAP39, ARHGAP44, ARHGAP45, ARHGAP9, ARID1A, ARID3C, ARL6IP1, ARL6IP6, ARMH3, ARPP19, ARSB, ASB7, ASMTL, ATAD3A, ATG10, ATOSA, ATP10D, ATP1B1, ATP1B2, ATP6V0D1, ATP6V1G1, ATP8A1, ATP8B2, ATXN1L, AZU1, B3GNT9, B4GALT1, BACH2, BANF2, BAZ1A, BAZ2B, BBS7, BCLAF1, BCS1L, BLNK, BLTP1, BMI1, BMP4, BMP6, BMPER, BNC1, BOLL, BRD10, BRIP1, BRK1, BRPF1, C1D, CACNB3, CAD, CALCB, CAMK1, CAMK4, CAND1, CARD10, CARMIL2, CASP8AP2, CASZ1, CCDC18, CCDC28B, CCDC71, CCDC91, CCL27, CCNA2, CCNC, CCNG1, CCNT1, CCR10, CD160, CD68, CDAN1, CDC73, CDH12, CDH13, CDH16, CDH8, CDK1, CDK11B, CDK12, CDK13, CDK19, CDKN2A, CDKN2B, CDKN2C, CENPT, CEP192, CEP76, CERS3, CES2, CES3, CFAP119, CFAP74, CFD, CHD3, CHD9, CHMP4C, CHRAC1, CHRM3, CHRNB1, CIAO2B, CISD3, CLASP1, CLCC1, CLCN2, CLDN12, CLDN7, CNN2, CNOT1, CNOT6, CNPPD1, CNPY3, CNTFR, CNTLN, CNTNAP1, COL27A1, COMMD3, COMMD9, COPG2, COQ10B, CORT, CPNE9, CPT1A, CPTP, CRLF3, CRY1, CSF2RA, CSRNP1, CTBS, CTCF, CTDNEP1, CTXN1, CUTA, CXXC4, CXXC5, CYB5D1, CYB5R4, CYLD, DAAM1, DCAF5, DCLK3, DCTN3, DDB2, DDIT3, DDN, DDX28, DFFA, DHH, DIAPH1, DIAPH3, DLG1, DLG4, DLGAP2, DMBT1, DMGDH, DMXL2, DNAH2, DNAI1, DNAJB4, DNAJC18, DNAJC5G, DNASE2B, DNM3, DOCK3, DPCD, DPEP2, DPEP2NB, DPEP3, DSE, DUS2, DVL1, DVL2, DYSF, E2F4, ECE2, EDC4, EFNB3, EGLN2, EIF2B4, EIF4A1, EIF4EBP3, EIF4G1, EIF4G3, EIF5A, ELANE, ELF1, ELFN2, ELL2, ELMO3, ELP5, EMC3, EML5, EMSY, EMX2, ENO1, ENPP2, EP300, EPC2, EPHA3, ERBB3, ERI2, ESCO1, ESRP2, ESYT1, EVI5L, EVX1, EXOC3L1, EXOSC9, EZH1, EZH2, FAF1, FAM117A, FAM131A, FAM186B, FAM20B, FAM219A, FAM227B, FAM228A, FAM228B, FAM241A, FANCD2, FANCD2OS, FAR1, FBXL20, FBXL8, FBXO25, FBXO4, FBXO48, FBXW4, FCHSD1, FGF11, FGF7, FHOD1, FIGN, FKBP1B, FKBP5, FLT1, FMNL2, FMNL3, FMO5, FNBP1L, FNDC10, FNDC3B, FNDC7, FOXH1, FOXJ3, FOXN2, FOXP2, FRA10AC1, FTCDNL1, FTO, FUBP1, FXR1, FXR2, FXYD4, FZD7, GABARAP, GABRD, GALK2, GALNT10, GALNT4, GALNTL6, GALT, GAS1, GBP4, GBP6, GDF9, GDPD1, GIN1, GJA1, GJA10, GKAP1, GLDC, GLI1, GLRX2, GMEB2, GNG5, GNMT, GNPDA2, GOLGA4, GORASP1, GPATCH8, GPHRA, GPS2, GPT, GPX4, GPX5, GPX6, GRIA1, GRIN2D, GRIN3A, GRWD1, GSC, GTF2A1, GTF3C2, GTF3C6, GULP1, H2AC15, H2AC19, H2BC13, H2BC18, H2BC21, HACE1, HAND1, HAS2, HAX1, HDAC2, HDAC3, HDGFL2, HECTD3, HJV, HMGXB4, HMMR, HNRNPF, HNRNPK, HNRNPM, HOXA1, HOXA10, HOXA11, HOXA13, HOXA2, HOXA3, HOXA4, HOXA5, HOXA6, HOXA7, HOXA9, HOXB3, HOXB4, HOXB5, HOXB6, HOXB7, HOXB8, HOXC10, HOXC11, HOXC4, HOXC5, HOXC6, HOXC8, HOXC9, HPS6, HSD11B2, HSF2, HSF4, HSPBAP1, HSPD1, HSPE1, IFI16, IFITM3, IFT80, IGF1, IGHMBP2, IGLL1, IKZF3, IL11RA, IL2, IL20RB, IL33, IMPA1, IMPG2, INHBC, INHBE, INO80, INTS11, IQCM, IST1, ITGA10, ITGA9, ITLN2, ITSN2, JMY, KANK3, KANSL2, KAT7, KCNIP4, KCTD11, KCTD19, KDELR1, KDM4C, KDM6B, KHDRBS2, KIF11, KIF14, KIF18A, KIF1B, KIF27, KIFC1, KIFC2, KLHDC8B, KMT2C, KMT2D, KYAT1, LAMA4, LAMB2, LARP1, LARP1B, LCAT, LCOR, LCORL, LDB1, LDLRAD4, LEAP2, LEF1, LGI1, LHFPL4, LHX2, LHX4, LINS1, LIX1L, LMBR1L, LMBRD2, LMX1B, LPIN3, LRP1, LRP5, LRRC14, LRRC24, LRRC36, LRRC8E, LRRFIP2, LRRIQ3, LUZP2, MAB21L1, MACO1, MADD, MAN2C1, MAP2K7, MAPK6, MAPKAPK5, MAPKBP1, MARCKS, MARK4, MARS2, MARVELD3, MAT2B, MATCAP1, MDN1, MECOM, MED1, MED13, MED16, MEF2A, MELTF, MEST, METAP2, METTL15, MFNG, MGA, MIA, MIB2, MLH1, MLLT10, MLLT3, MLLT6, MOB4, MPDU1, MPRIP, MPV17, MRPL21, MSANTD4, MTA3, MTAP, MTBP, MTERF3, MTF2, MTFR2, MTMR12, MTREX, MTRF1, MVB12B, MXD1, MYBPHL, MYL6, MYL6B, MYO5A, MYO9A, MYORG, MYT1L, MZB1, NAA16, NAA30, NAA38, NAB2, NADK2, NAT9, NAV3, NBAS, NBEA, NCAPG, NCK1, NDFIP2, NEIL1, NEK5, NEK6, NEMF, NEURL4, NFATC3, NFIA, NFIB, NFXL1, NGF, NHEJ1, NHERF1, NHERF2, NIFK, NKX2-4, NLGN2, NME7, NNT, NOL3, NOL6, NOVA1, NPY1R, NR1H3, NR2F2, NRBP1, NRN1L, NRXN1, NSMCE2, NTHL1, NTRK2, NUTF2, ODF2L, OGDH, OGG1, OR13C3, OR13F1, OR52E6, OR52N2, OR5D18, OR5L1, OSBPL11, OXSR1, PA2G4, PAIP2, PAM, PAN3, PARP14, PCGF2, PCLO, PCSK4, PDCD2, PDE5A, PDE6C, PDE6D, PDE7B, PDP2, PDSS2, PDZK1, PEX11B, PEX14, PEX6, PFN4, PGBD5, PGRMC2, PHF1, PHF23, PHF3, PHF5A, PHKG2, PHLPP2, PIAS2, PIGV, PIK3CG, PIP4K2A, PITPNC1, PITX2, PKD1, PKIA, PKP2, PLA2G15, PLCG1, PLCL1, PLEK, PLEKHG4, PLEKHH3, PLIN4, PLIN5, PLPP1, PLPPR3, PLSCR3, POC1B, POLR2E, POLR3B, POLR3C, POLR3GL, POM121L2, PPARGC1A, PPIP5K2, PPM1B, PPM1G, PPP1R16A, PPP2R5D, PPP3R1, PPP6R3, PRDM13, PRELID3A, PRKAB2, PRKACB, PRKAG1, PRKAG2, PROB1, PROKR1, PRPF40A, PRPF40B, PRPH, PRPSAP2, PRR36, PRR5L, PRRC2C, PRRX1, PRSS16, PRTG, PRTN3, PSKH1, PSMA5, PSMB10, PSMB3, PSMB7, PSMD2, PSMG2, PTBP1, PTDSS1, PTK2, PTK2B, PTMA, PTPN12, PTPN2, PUS10, PUSL1, PWWP2A, PWWP2B, QRICH1, R3HDM4, RAB11B, RAB11FIP2, RAB4B, RAD51B, RAI1, RANBP10, RANBP6, RARS2, RASA1, RASA3, RBM8A, RECQL4, REEP6, RELL2, RERE, RETREG2, REV3L, REXO5, RFTN2, RFX4, RHEBL1, RIC8B, RIMS2, RIPPLY2, RMI1, RNF103, RNF115, RNF227, RNF25, RNF40, RNF41, RO60, ROBO1, ROCK1, ROCK2, ROS1, RPF1, RPF2, RPGRIP1L, RPP25L, RRAD, RRBP1, RTEL1, SACK1G, SAMD13, SAP30L, SASS6, SAT2, SBNO2, SCAF8, SCAND3, SCMH1, SCNN1D, SDC2, SDK2, SEC31B, SEH1L, SENP3, SENP7, SERINC1, SERPINA10, SERPINA6, SESN1, SETD5, SETD6, SF3B1, SF3B6, SGCD, SH3TC2, SHBG, SIGMAR1, SIN3A, SKIDA1, SKP2, SLBP, SLC10A5, SLC10A6, SLC12A4, SLC16A10, SLC22A13, SLC22A14, SLC23A1, SLC23A2, SLC23A3, SLC25A21, SLC25A6, SLC2A4, SLC2A5, SLC30A3, SLC33A2, SLC35A3, SLC35E2B, SLC35F3, SLC35G2, SLC38A12, SLC45A1, SLC4A4, SLC4A8, SLC5A10, SLC60A2, SLC66A3, SLC71A1, SLC71A2, SLC7A6, SLC9A5, SMAD5, SMARCC2, SMC4, SMG1, SMPD3, SMU1, SMURF2, SNAPC2, SNRNP27, SNRPA, SNRPD1, SNTB1, SNX17, SOAT1, SOBP, SOCS5, SORCS3, SORT1, SOX15, SOX2, SOX6, SP3, SPAG6, SPATA1, SPATA24, SPEF2, SPEM1, SPEM2, SPIRE1, SPMIP11, SPOPL, SPOUT1, SPRED1, SRA1, SREBF1, SSPN, SSU72, STAG1, STARD9, STAT4, STAT6, STK36, STMN3, STRBP, STXBP3, SUFU, SUN3, SUZ12, SYCP2, SYNCRIP, SYNGAP1, SYNJ1, SYT10, TACC3, TAOK3, TAS1R3, TAT, TBC1D12, TBK1, TBP, TC2N, TCERG1L, TDRP, TEF, TEK, TGFBR1, TGFBR3L, THAP11, THUMPD3, TIMM44, TIPARP, TMED5, TMEM102, TMEM129, TMEM135, TMEM208, TMEM240, TMEM256, TMEM265, TMEM268, TMEM38B, TMEM88, TMEM95, TNFSF15, TNK1, TNR, TOB2, TOM1L2, TONSL, TOP1, TOR3A, TP53, TP53I3, TP63, TPPP3, TRADD, TRAF3IP2, TRANK1, TRIM59, TRIM9, TRPM6, TSC2, TSN, TSNAXIP1, TSPYL1, TSPYL4, TTBK2, TTC1, TTC21A, TTC7B, TTLL4, TTN, TUBA1A, TUBA1B, TUBA1C, TUBB6, TUBG2, TUSC3, TXLNA, TXNDC5, TYRO3, TYW5, UBA5, UBAP1, UBAP2, UBAP2L, UBE2D2, UBE2R2, UBE3A, UBE4B, UCHL5, UQCRB, UQCRQ, UROD, USP15, USP19, USP32, USP44, USP46, VGLL2, VPS28, WDCP, WDR36, WDR47, WDR48, WNT1, WNT10B, WNT8B, WRAP53, XIRP2, XKR9, XPOT, XRCC4, YBX2, YTHDF2, ZBTB9, ZC3H10, ZCCHC10, ZCCHC7, ZDBF2, ZDHHC1, ZDHHC20, ZEB2, ZFAND1, ZFC3H1, ZFHX4, ZFR, ZFTRAF1, ZHX3, ZKSCAN2, ZMIZ2, ZNF142, ZNF513, ZNF518A, ZNF605, ZNF821, ZNG1B, ZPBP, ZSCAN23, ZSWIM5
Column: DataSheet1.xlsx-Table_S3-Unnamed_4
Caption: Click here for additional data file

Genes (544): AASDHPPT, ABCA1, ABCA3, ABHD12B, ABHD5, ACAA1, ACD, ACP2, ACVR2B, ADAD1, ADAMDEC1, AGO2, AK6, AKNA, AMBP, AMD1, AMIGO1, ANKRD49, ANTKMT, APLF, APTX, AQP3, AQP7, ARFGAP2, ARHGAP22, ARHGAP25, ARHGDIG, ARID2, ARL6IP6, ASCC3, ASPNAT, ATAD2B, ATF7IP, ATG7, ATL1, ATP10D, ATP2B1, ATXN7L2, AXIN1, AXIN2, B3GALT2, B3GNT9, B4GALT1, BAG1, BAZ2B, BCL2L10, BCLAF1, BIN2, BLTP1, BMP10, BMPER, BOLL, BRICD5, C1D, CA7, CALHM5, CALHM6, CAMK4, CAPN15, CARMIL2, CASKIN1, CBFB, CCDC125, CCDC78, CCNB1, CCNG1, CD302, CDC73, CDH16, CDH8, CDK19, CDK7, CELA1, CELF1, CELSR2, CENPH, CENPT, CEP112, CEP97, CES2, CES3, CES4A, CHD9, CHMP4C, CHMP5, CHRAC1, CHTF18, CIAO2B, CIAO3, CIP2A, CISD1, CKAP4, CLASP1, CLDND1, CMTM4, CNOT8, CNRIP1, CNTN1, CNTNAP2, COL27A1, COMMD8, COPS2, COQ10B, CORIN, CPNE9, CPOX, CTBS, CTCF, CTDSPL, CXXC4, CYB561D1, DCAF12, DCK, DCLK3, DDB2, DDIT4L, DDX28, DECR2, DENND3, DEPTOR, DLEC1, DLG1, DMXL2, DNAAF10, DNAJA1, DNASE1L2, DNASE2B, DPEP2, DPEP2NB, DPEP3, DPP10, DSCC1, DSE, DUS2, DUSP6, DYNC1LI2, DZIP3, E4F1, ECI1, EDC4, EDNRA, EID1, EIF4G3, ELAPOR1, ELL2, EMCN, ENKD1, ENPP2, EPHX2, EPM2AIP1, ESRP2, ESRRG, ETNK2, EXOG, FAM117A, FAM204A, FAM228A, FAM228B, FAM53A, FAXDC2, FBXL16, FBXL8, FBXO16, FBXO48, FGFR3, FKBP1B, FMNL2, FOCAD, FRMPD2, FZD3, GABRA5, GABRB1, GABRB3, GABRG3, GALNT10, GALNT13, GALNT4, GALNT6, GARRE1, GDPD1, GEMIN5, GFER, GFOD2, GKN2, GLDC, GLRX, GLRX2, GNB5, GNG13, GNG5, GOLGA4, GOLM1, GOLPH3, GOLT1A, GPI, GPR15, GPR20, GPR61, GPR83, GRIA1, GRIA4, GRIN3A, GTF2H1, GTF3C6, GUCY2C, GXYLT1, H2AJ, HAGHL, HAND1, HDAC2, HMMR, HNRNPA3, HNRNPK, HPS5, HS2ST1, HSPD1, HSPE1, HTD2, IL2, IMPA1, IMPG2, IPMK, ITGA9, ITSN2, IZUMO1R, JMJD8, KALRN, KAT7, KBTBD3, KBTBD6, KBTBD7, KCNIP4, KDM4C, KGD4, KHDRBS2, KIF12, KIF27, KISS1, LAMA2, LAMA4, LARP1, LCAT, LDHA, LDHC, LEO1, LETM1, LHFPL4, LMO4, LMX1B, LPAR3, LRMDA, LRP4, LRRFIP2, LSM14A, LY75, LYSMD2, MADD, MAGI2, MAP4K5, MAP7, MAPK6, MAPK8, MARCKS, MARS2, MARVELD2, MAT2B, MCFD2, MCRIP2, MELTF, METRN, METTL14, METTL26, MFSD2B, MLH1, MLLT3, MLST8, MOB1B, MOB4, MRE11, MRPL28, MSANTD4, MSLN, MSRB1, MTERF3, MTFR2, MTMR12, MTMR14, MTRF1, MVB12B, MYBPC3, MYBPHL, MYD88, MYH15, NAA16, NAA35, NAE1, NAF1, NCBP2, NCBP2AS2, NCOA1, NDST3, NDUFB10, NELFA, NFATC3, NFE2L2, NFX1, NGFR, NHERF2, NHLRC4, NIFK, NIN, NME4, NOL6, NOXO1, NPW, NPY1R, NPY5R, NR1H3, NRN1L, NSD2, NT5DC1, NTHL1, NUDCD2, NUTF2, NXPH3, NYAP2, OR5D18, OR5K1, OR5K4, ORM1, OXSR1, PACSIN3, PAK2, PARD6A, PCNP, PDCD2L, PDE7B, PDIA2, PDP2, PDZD2, PEBP1, PFN4, PGAP6, PGP, PHB1, PHF3, PHTF2, PIGQ, PIGZ, PKD1, PLA2G15, PLBD1, PLCD1, PLCL1, PLEK, PLEKHA6, PNO1, PNOC, POC1B, POLN, POLR3B, PPARGC1A, PPHLN1, PPM1E, PPP3R1, PRDM5, PRICKLE1, PRMT7, PROKR1, PRPF40A, PRR11, PRR35, PRSS12, PSKH1, PSMA5, PSMB10, PSMC3, PSRC1, PTDSS1, PTK2, PTP4A1, PTPN12, PYGL, RAB11FIP2, RAB11FIP3, RAB26, RAB40C, RAD17, RANBP10, RAPSN, RASGRP3, REN, RERE, REV3L, RFTN2, RFX4, RFX6, RGCC, RGS11, RHBDL1, RHOBTB3, RHOT2, RIPOR1, RMI1, RNF151, RNPS1, RO60, ROS1, RPF1, RPF2, RPL24, RPL3L, RPRM, RPS2, RPUSD1, RRAD, RSBN1L, SAA2, SAA4, SAP30L, SAV1, SCG3, SCN8A, SDC2, SEC24D, SECISBP2L, SEMA3D, SENP5, SENP7, SETD5, SF3B1, SF3B6, SGCD, SHC4, SIM1, SKA2, SLBP, SLC10A5, SLC12A4, SLC16A10, SLC22A13, SLC22A14, SLC25A21, SLC28A3, SLC30A5, SLC35B1, SLC39A13, SLC44A1, SLC45A1, SLC45A4, SLC4A4, SLC4A8, SLC60A2, SLC7A6, SLC7A6OS, SMCO3, SMG8, SMU1, SNX16, SOCS5, SORT1, SOX13, SPATA1, SPI1, SPINK4, SPOP, SRGAP3, SSX2IP, STAC, STUB1, SUDS3, SYNGR3, SYNPO2, SYPL2, TAC4, TACC3, TAF2, TAF9, TAOK3, TBL3, TCP11L2, TERB1, THAP11, THEMIS, THUMPD3, TMEM129, TMEM167B, TMEM184C, TMEM60, TMOD2, TMOD3, TP53I3, TRADD, TRAF3IP2, TRAF7, TRANK1, TRAPPC3L, TRAPPC9, TRIM37, TRIM9, TRMT10C, TSC2, TSG101, TSHZ3, TSLIG3A, TSN, TSNAXIP1, TSPYL1, TSPYL4, TUSC3, UBA2, UBAP2, UBE2D1, UBE2R2, UBXN2A, UCHL5, UQCRB, USH2A, USP46, VGLL2, VGLL4, VILL, VWA8, WBP11, WBP4, WDCP, WDR24, WDR36, WDR90, WDSUB1, WFIKKN1, WTIP, XYLB, YAF2, YPEL2, ZBTB11, ZCRB1, ZFAND1, ZFR, ZNF395, ZNF503, ZNF598, ZNF652, ZWINT
Column: DataSheet1.xlsx-Table_S4-Unnamed_4
Caption: Click here for additional data file

Genes (792): A4GALT, AAK1, AARSD1, ABCA7, ABCC5, ABCG4, ABR, ACAP1, ACAP3, ACSF3, ADAM10, ADAM18, ADAMTSL1, ADAMTSL3, ADCY6, ADGRL2, AGAP2, AGO1, AGO3, AGO4, AGRN, AHI1, ALG3, ALK, AMPD1, ANAPC10, ANGPTL7, ANKRD17, ANKRD35, ANKRD45, ANKRD65, ANP32E, APH1B, APOF, AQP11, AREL1, ARHGAP44, ARHGAP45, ARID2, ARID3C, ARL15, ARSI, ASB3, ASPH, ASPHD1, ASTN2, ATAD3A, ATE1, ATP12A, ATP13A3, ATP13A4, ATP13A5, ATP1A2, ATP1A4, ATXN2, AURKAIP1, AUTS2, AZU1, B3GALT1, B3GNT3, BAD, BANF1, BBS1, BCKDHB, BCL2L12, BCL3, BHLHE41, BMI1, BMP2, BRD8, C2CD5, CA12, CA6, CACNB3, CADPS2, CAMK1D, CAMK2A, CAMK2N2, CAMTA1, CAPN2, CARD14, CASP2, CATSPER1, CATSPERZ, CAV1, CBL, CBLC, CBX1, CCDC127, CCDC152, CCDC175, CCDC28B, CCDC30, CCDC40, CCDC59, CCL19, CCL21, CCL27, CCNL2, CCNT1, CD2BP2, CD300A, CD48, CD68, CD74, CDAN1, CDC23, CDC25C, CDC42EP3, CDH12, CDH15, CDH9, CDIPT, CDK1, CDK12, CDK4, CDK8, CDKL3, CDX2, CEACAM16, CEBPB, CENPS, CEP63, CFAP298, CFD, CFLAR, CHAC2, CHMP4B, CHRNB1, CHTOP, CIART, CIRBP, CLASP1, CLCN2, CLDN12, CLIC4, CLNS1A, CLSTN1, CLVS1, CMPK1, CNN2, CNTFR, CNTN4, COL23A1, COL27A1, COPG2, COPS4, COPZ2, CORT, CPNE1, CPSF2, CPTP, CR2, CREB3L4, CRLF1, CSDE1, CSF2RA, CSRP1, CST6, CTBP1, CTDSP1, CTNNA1, CTNNA2, CTNNBIP1, CWC27, CYB5D1, CYP27B1, CYSTM1, DAAM1, DCAF10, DCAF5, DCTN3, DDX23, DDX56, DEPDC1B, DFFA, DGKD, DGKI, DHRS3, DISP3, DLGAP2, DMBT1, DMTN, DMXL2, DNAAF4, DNAH2, DNAJC14, DNAJC18, DNAJC4, DNMT1, DOCK5, DOLPP1, DPM2, DPP3, DPP9, DRAXIN, DRC12, DRD1, DUOX1, DUOX2, DUOXA1, DUOXA2, DUSP15, DVL1, DYM, DYNC1H1, ECE2, EDEM3, EDNRA, EEIG1, EFNA2, EGR1, EIF1AD, EIF4A1, EIF4A3, EIF4G1, EIF5A, ELANE, ELL, ELL2, ELOVL1, ENO1, ENSA, ENTREP2, EPB41, ESRRA, ETF1, EXOC6, EXOSC3, FAM131A, FAM13A, FAM13B, FAM181B, FAM53C, FANCA, FBLIM1, FBXO11, FBXO2, FBXO44, FBXO6, FBXW11, FCF1, FCHO1, FERMT3, FGF11, FGF12, FGF17, FGF5, FKBP10, FKBP2, FKBP8, FMN1, FNDC5, FOXN2, FOXP2, FOXS1, FRMPD1, FSTL1, FSTL3, FTCDNL1, FTO, FUCA2, FXR2, FXYD4, G6PC1, GAA, GABRG3, GAL3ST3, GALM, GALNT14, GALT, GAS1, GFRA3, GLCCI1, GMEB1, GOLGA4, GOLM1, GOLPH3L, GPR137, GPRC5C, GPS2, GPX4, GPX5, GPX6, GREM1, GRIN3B, GSTK1, GSTZ1, HAUS2, HDAC7, HECW1, HECW2, HEPACAM2, HES4, HIVEP3, HMCN2, HNRNPF, HOXA1, HOXA2, HOXA3, HOXA4, HOXA5, HOXC10, HOXC11, HOXC4, HOXC5, HOXC6, HOXC8, HOXC9, HOXD1, HOXD3, HPCA, HSPA9, HSPG2, HTR3C, HVCN1, IER5L, IFITM3, IFT43, IGF2R, IGIP, IGLL1, IGSF8, IL11RA, IL12B, IL16, IL20RB, IL23A, ILF2, INHBB, INTS11, INTS2, IPMK, IQCM, IRAK3, IRF3, ISG15, ITGA10, ITGA6, ITSN2, JADE2, JTB, JUP, KANSL2, KCNAB1, KCNJ10, KCNJ9, KCNK4, KCNQ1, KCNQ3, KCTD11, KCTD13, KDM3B, KDM4C, KDM6B, KEAP1, KHDRBS1, KHDRBS2, KIAA0825, KIAA2013, KIF20A, KIF26B, KIF6, KLF14, KLHL17, KLHL29, KLHL3, KREMEN1, KRT81, KXD1, KY, LAD1, LDLRAD2, LGR6, LIN28B, LINGO1, LLPH, LPGAT1, LRRC14B, LRRC57, LRRC72, LRRTM1, LSG1, LTBP2, LUZP2, LZIC, MAD2L2, MAGEL2, MAGI1, MAGI2, MALRD1, MATR3, MCL1, MDGA2, MED13, MED16, MEIS1, METTL15, METTL25, MFN2, MICAL2, MIGA2, MIIP, MISP, MKRN3, MN1, MNAT1, MPDU1, MRPL20, MRPS21, MSH6, MSRA, MTERF3, MTNR1B, MTOR, MXRA8, MYBL1, MYDGF, MYH7B, MYL11, MYLK2, MYO1E, MYO9A, MYT1L, MZB1, NAA38, NAALADL2, NAE1, NCAM2, NCK1, NCKAP5, NCSTN, NDN, NDUFB1, NEGR1, NELL2, NEURL4, NFE2L1, NFIA, NFIC, NHERF4, NHLH1, NLGN1, NLGN2, NLRX1, NME5, NMNAT1, NOC2L, NOSIP, NOX4, NPC1L1, NPM2, NPR1, NRAS, NRG1, NRXN1, NSD1, NSMCE4A, NUCB2, NUDT22, NUP210L, NXN, OGDH, OLIG1, OLIG2, OR4A16, OR52E6, OR52N2, OR5L1, ORMDL2, OS9, OSBPL1A, OXCT1, P3H2, P3H4, PACS1, PAG1, PAIP2, PALM, PAN2, PAX5, PBX3, PCDHA13, PCNX3, PCYOX1, PDE4A, PDE4D, PDE6A, PDGFB, PDILT, PDK1, PDLIM2, PDS5B, PDX1, PDZD2, PECAM1, PELI3, PERM1, PEX14, PEX3, PHF20, PHLDA3, PIAS3, PIAS4, PIK3C2A, PIK3CD, PIP5KL1, PKD2L2, PLAC8, PLCB3, PLCL1, PLOD1, PLPPR3, PLSCR3, POLR2A, POLR2E, POM121L2, POMT2, PPFIA2, PPIH, PPM1B, PPM1H, PPM1L, PPP1CB, PPP1R12B, PPP1R14B, PPP2CA, PPP3CC, PPTC7, PRDM5, PRDM8, PRKCB, PROB1, PRORP, PRPF3, PRR12, PRRC2C, PRRG2, PRSS57, PRTN3, PSMA6, PSMD2, PTBP1, PTDSS1, PTF1A, PTPA, PURA, PUSL1, PWWP2B, QTMAN, RAB11FIP2, RAB13, RAB38, RAB42, RAD23B, RAD51B, RAD9B, RAPGEF3, RASA3, RASAL2, RASGEF1A, RASSF8, RBM4B, RBP7, RCC1, REEP2, RELA, RERE, REX1BD, RFX4, RGS7, RIC8B, RIMS4, RND1, RNF145, RNF19B, RNF223, RNF6, ROPN1, ROR1, RORB, RPL27, RPP25L, RPRD2, RPS14, RPS27, RPTN, RRAS, RRS1, RSRC1, RTN1, RTN3, RUNDC1, RUNX2, S100A1, S100A13, S100A14, S100A16, S100A2, S100A3, S100A4, S100A5, S1PR2, S1PR5, SAMD11, SAR1B, SARNP, SAT2, SBNO2, SCAF1, SCHIP1, SCMH1, SCNN1D, SDHA, SDK2, SEC24A, SECISBP2L, SEMA3D, SENP3, SERPINA6, SESN1, SEZ6L2, SF3B2, SGCD, SGK3, SH2B3, SH3GLB2, SHBG, SHMT1, SIGMAR1, SIKE1, SIL1, SIPA1, SKP1, SLC10A6, SLC11A1, SLC22A31, SLC23A1, SLC23A2, SLC25A51, SLC2A1, SLC2A12, SLC2A5, SLC35G6, SLC38A6, SLC41A2, SLC45A1, SLC48A1, SLC9A8, SLC9C2, SMAD5, SMAD7, SMCR8, SNAP23, SNAPIN, SNRPG, SNTG1, SORBS3, SORD, SOWAHC, SOX15, SOX6, SPAG4, SPAG6, SPATA24, SPATA31F1, SPDYA, SPEM1, SPEM2, SPINDOC, SPMIP11, SPON2, SPOPL, SRRM4, SRSF4, SSBP3, SSPN, SSR3, ST6GALNAC4, STARD9, STAT2, STEAP4, STIL, STK10, STX17, SUFU, SUN3, SUPT3H, SV2B, SYNE1, SYNJ1, SZT2, TAB2, TACC2, TAF12, TAOK3, TARDBP, TAS1R3, TBC1D10B, TBPL1, TCERG1L, TCF7, TCHH, TCHHL1, TCOF1, TCTN1, TERB1, TEX50, TFCP2L1, TGFB3, THADA, TIA1, TIMM22, TIPARP, TIPE1, TMBIM4, TMCO1, TMED4, TMEM102, TMEM139, TMEM200B, TMEM240, TMEM256, TMEM259, TMEM278, TMEM44, TMEM54, TMEM59L, TMEM88, TMEM95, TMOD3, TNFSF12, TNFSF13, TNFSF4, TNK1, TNNI1, TNNT2, TNR, TOGARAM2, TOP3A, TP53BP2, TRABD2B, TRMT10B, TRMT61B, TRNAU1AP, TRPC4AP, TRPT1, TSGA13, TSPAN31, TTBK2, TTLL5, TTLL9, TTN, TUT7, TXLNA, UBA52, UBE2B, UBE2D1, UBE2T, UBE4B, UBIAD1, UBLCP1, UMAD1, UMOD, USF3, USP37, UST, UVRAG, VANGL2, VCPIP1, VEGFB, VIL1, VPS50, VWA1, WAC, WASHC3, WDFY3, WDR36, WDR43, WNT8A, XPO7, XTBD1, YLPM1, YWHAE, ZBTB4, ZBTB7A, ZCCHC7, ZFHX4, ZFP36L1, ZNF276, ZNF346, ZNF618
Column: DataSheet1.xlsx-Table_S5-Unnamed_4
Caption: Click here for additional data file

Genes (582): A4GALT, AADACL4, ABCC5, ABCC8, ABCF3, ABITRAM, ACTL7A, ACTL7B, ADAD1, ADAM10, ADAMTS6, ADAMTSL3, ADPRS, ADRB2, AFG1L, AFM, AFP, AGO1, AGO3, AGO4, AGRN, AGTRAP, AKNA, AKR1D1, ALB, ALDH1A2, ALG3, ALK, AMBP, AMER2, ANGPTL7, ANKRD11, ANKRD17, ANO2, ANP32E, ANTXR2, AOX1, AP2M1, APH1A, AQP9, ARFGAP3, ARL14, ARL8A, ARMC2, ARRB1, ASAH1, ASPH, ASPRV1, ASTN2, ATP12A, ATP13A4, ATP13A5, ATP8A2, BAD, BEND3, BLOC1S2, BLTP1, BLVRA, BMP2, BRD8, BZW1, C1QTNF9, CA10, CA14, CAMK1D, CAMK2N2, CAMLG, CAMTA1, CAPN13, CAPN14, CAPN2, CAPN8, CAPRIN1, CASZ1, CATSPERZ, CCDC175, CCDC88B, CCNB2, CCPG1, CD81, CDC123, CDC23, CDC25C, CDC42, CDH9, CDK10, CDKN1C, CELA3B, CENPW, CEP135, CEP290, CFAP299, CHCHD7, CHMP1A, CHUK, CIART, CIBAR2, CISD1, CIST1, CLCN6, CLIP4, CLSPN, CLSTN1, CLVS1, CNOT8, COA1, COL27A1, COL8A2, COX18, CPAP, CPNE7, CRAT, CREB3L2, CRLF1, CRTC1, CRYL1, CSRP1, CTBP1, CTNNA1, CTNNAL1, CTNNBIP1, CWC27, CWF19L1, CYB5R3, DAAM1, DAB1, DBNDD1, DCAF10, DDX46, DEF8, DGKI, DGKQ, DHRS3, DISP3, DNAAF4, DNAH7, DNAJC18, DNAJC4, DOLK, DOLPP1, DPEP1, DRAXIN, DRC4, DUOX1, DUOX2, DUOXA1, DUOXA2, DVL3, DYNC1H1, EBF1, ECE2, EDEM3, EDNRA, EEF1AKMT1, EFL1, EGR1, EHD3, EHD4, EIF1B, EIF2B5, EIF3H, ELF3, ELL, ELP1, ENTPD3, ENTREP2, ESRRA, ETF1, EVX2, EXOC1, EXOC1L, EXOSC10, EXOSC3, EYA4, FAM110B, FAM13B, FAM53C, FAM81A, FANCA, FAXDC2, FBLIM1, FBXO11, FBXO2, FBXO3, FBXO44, FBXO6, FERMT2, FERMT3, FGF5, FGFRL1, FKBP2, FKBP8, FLRT1, FOSL2, FOXO3, FOXP2, FRG1, FRMPD1, GALNT14, GDF15, GDPD5, GEMIN5, GFRA3, GINS2, GJA3, GJB2, GJB6, GOLPH3, GPR135, GPR137, GPR37L1, GSE1, HAAO, HECW1, HEPHL1, HES4, HIF1AN, HNRNPK, HOXD1, HOXD10, HOXD11, HOXD12, HOXD13, HOXD3, HOXD4, HOXD8, HOXD9, HPSE2, HSP90AA1, HSPA9, HSPG2, HTR3C, HTR4, IDUA, IER5L, IFT88, IL12B, IL17D, IL2, IL20RB, IPMK, IPO9, IQCN, ISG15, ISYNA1, JADE2, JKAMP, JMJD7, JUND, KAZALD1, KCNAB1, KCNJ11, KCNK12, KCNK4, KCNQ1, KCTD18, KDM3B, KDM4C, KDM5B, KIAA2013, KIF12, KIF20A, KLHL12, KLHL17, KLHL26, KLHL35, KPNA4, KXD1, L3HYPDH, LAD1, LARP1, LATS2, LDLRAD2, LGR6, LIPC, LMO2, LMOD1, LRRC25, LRRC8A, LRRTM2, LSM4, LYN, LZIC, LZTS2, MACROD1, MAD2L2, MAEA, MAP6, MAP6D1, MAPKBP1, MASP2, MATR3, MB21D2, MC1R, MDFIC, MFN2, MICAL2, MICU2, MIGA2, MIIP, MINAR1, MINDY2, MIPEP, MKRN3, MN1, MNAT1, MOS, MPHOSPH8, MROH5, MRPL22, MRPL43, MRPL57, MRPS21, MSH6, MTERF3, MTHFR, MTMR6, MTOR, MTX2, MYO1E, MYOT, MYRIP, MZB1, NAALADL2, NAV1, NCK1, NCOA3, NCR3LG1, NDUFB8, NIBAN1, NKX1-1, NLGN1, NME5, NMNAT1, NOC2L, NPPA, NPPB, NRIP1, NSMCE3, NTF3, NTRK2, NUCB2, NUDT22, NUDT5, NUP188, NUP58, OPA1, OR4A16, OR4C15, OR4C16, OR5D18, ORM1, PACSIN2, PAIP2, PANX1, PARL, PARP4, PARVA, PAX2, PCBP1, PCM1, PCSK1, PCSK6, PCYOX1, PDE11A, PDSS2, PDZD2, PDZD7, PER3, PERM1, PGPEP1, PHLDA3, PHYHD1, PIGB, PIK3C2A, PIK3CD, PKD2L1, PKD2L2, PLA2G4B, PLA2G4D, PLA2G4E, PLA2G4F, PLAAT1, PLAG1, PLB1, PLCB3, PLEKHA7, PLEKHH2, PLEKHM2, PLEKHO1, PLOD1, POLDIP3, POLR2M, PPM1L, PPP1CB, PPP1R12B, PPP1R14B, PPP2R5C, PRDM8, PRDX5, PRKCH, PROB1, PRPF3, PSMB2, PSPC1, PTDSS1, PTP4A3, PTPA, PTPN7, PYGO1, RAB11FIP2, RAB27A, RABIF, RAD51B, RAP1GAP, RASSF6, RBM45, REEP2, RERE, REX1BD, RGS7BP, RMI1, RNF111, RNF145, RNF17, RNF212, RNF223, RNPEP, RPL13, RPL14, RPRD2, RPS13, RPS20, RPS3, RPS6KA4, RRP7A, RSL24D1, RYK, SACS, SAMD11, SAP18, SAR1B, SAXO2, SCD, SDC2, SDR16C5, SEC24A, SEC31B, SEMA4G, SERHL2, SERPINH1, SFXN3, SGCG, SGO2, SH3GL3, SH3GLB2, SH3TC2, SHCBP1, SHF, SHISA4, SHISAL2B, SIL1, SIX1, SIX4, SKA3, SLC23A1, SLC25A33, SLC25A34, SLC25A51, SLC26A1, SLC28A2, SLC28A3, SLC35G2, SLC38A6, SLC39A10, SLC45A1, SLC67A1, SLF2, SLTM, SMAD2, SNRPA1, SNRPG, SNRPN, SNTG1, SNURF, SORD, SPATA13, SPATA24, SPATA2L, SPATA33, SPATS2L, SPDYA, SPEN, SPG7, SPIRE2, SPON2, SPTBN5, SREK1IP1, SRM, SSBP4, SSR3, STIP1, STK17A, SULF2, SV2B, SYT2, TARDBP, TARS2, TARS3, TCF25, TEKT2, TFAP2E, TGS1, THADA, TIA1, TIMM17A, TJP1, TLX1, TM2D3, TMEM184C, TMEM201, TMEM59L, TMEM68, TMEM82, TMEM87A, TMTC3, TNFRSF19, TNFRSF8, TNFSF4, TNNI1, TNNT2, TOGARAM2, TP53BP2, TRIM32, TRMT10B, TRMT112, TRMT5, TRMT61B, TRPM5, TRPT1, TSPAN32, TSSC4, TUBB3, TWNK, UBA52, UBE2D1, UBE2T, UBIAD1, UBLCP1, UBXN2B, UQCRB, UQCRFS1, USH1C, USP48, UTP23, UTS2, UVSSA, VAMP3, VEGFB, VPS13D, VPS39, VPS45, VPS9D1, VWA5B2, WDR20, WDR43, WNT4, WNT8A, WNT8B, XKR4, XPO4, YEATS2, YPEL5, ZBTB17, ZBTB7C, ZDHHC20, ZFP36L2, ZMYM2, ZMYM5, ZNF276, ZNF618, ZNF621
Column: DataSheet1.xlsx-Table_S6-Unnamed_4
Caption: Click here for additional data file

Paper: PMC9001881 (part 1 of 2)
